Paper: PMC12194879
Source: Rummagene, which extracts columns of genes from supplementary tables. Genes are given as human symbols even where the study used another organism, and not in the table's order.

Column: microorganisms-13-01264.nxml-Table_4-Target_Gene
Genes (23): NOX1 MUC1 HMBS FABP2 TNF TLR4 SLC7A7 AHR SOD2 CXCL8 IL6 SLC7A5 SLC7A6 YWHAZ IL22 DEFB1 TJP1 IL10 HTR4 MUC2 ACTB CLDN3 TLR2

Column: microorganisms-13-01264.nxml-Table_7-Maternal_Diet
Genes (17): SLC2A2 NOX1 IL10 SLC7A6 IL6 SLC7A5 MUC2 TJP1 SLC2A1 CXCL8 TLR2 SLC7A7 TLR4 TNF SLC15A1 DEFB1 IL22

Column: microorganisms-13-01264.nxml-Table_8-Maternal_Diet
Genes (13): TLR2 SLC7A6 CXCL8 TLR4 DEFB1 NOX1 IL6 IL10 IL22 SLC7A7 MUC2 TJP1 TNF
